Source: Rummagene, which extracts columns of genes from supplementary tables. Genes are given as human symbols even where the study used another organism, and not in the table's order.

Genes (7): F2, F5, F7, F9, ATP5PF, F3, F8
Column: KHVI_17_1885279.nxml--Form_No
Caption: described above, various candidate RV3-BB formulations (F1-F9) were selected and prepared as shown in **Table 1**  Candidate RV3-BB liquid formulations evaluated during accelerated and long-term stability at -20, 2–8, 15, 25°C. A summary of the stability results is also provided in terms or slope of log loss/month of RV3-BB titers at various temperatures. See Figure 7 for corresponding stability dataPEG 3350F1F2F3F4F5F6F7F8F9

Paper: PMC8189091
